Paper: PMC10239814
Source: Rummagene, which extracts columns of genes from supplementary tables. Genes are given as human symbols even where the study used another organism, and not in the table's order.

Column: DataSheet_1.docx-0-Channel
Caption: FlowSom. A complete list of antibodies and staining plates used can be found in **Supplementary Table 1**  Click here for additional data file
Genes (9): CD1C, IGSF3, PLEKHM1, CD1A, NDUFA2, CD101, NDUFA6, CD1D, NDUFA5

Column: DataSheet_1.docx-1-T_cells; DataSheet_1.docx-1-T_cells_1
Caption: FlowSom. A complete list of antibodies and staining plates used can be found in **Supplementary Table 1**  Click here for additional data file
Genes (8): CXCR5, PDCD1, CD8A, CCR7, CD38, CD4, CD27, ICOS

Column: DataSheet_1.docx-1-B_cells; DataSheet_1.docx-1-B_cells_1
Caption: FlowSom. A complete list of antibodies and staining plates used can be found in **Supplementary Table 1**  Click here for additional data file
Genes (5): CXCR5, CD27, CD19, CD38, CR2
